Paper: PMC8978510
Source: Rummagene, which extracts columns of genes from supplementary tables. Genes are given as human symbols even where the study used another organism, and not in the table's order.

Column: 13238_2022_915_MOESM10_ESM.xlsx-Transcription_factors-Supplementary_Table_S9_Changes_of_transcription_factors_TFs_among_multiple_organs_in_rhesus_macaque_post_SARS-CoV-2_infection
Caption: Supplementary file10 (XLSX 362 kb)
Genes (744): AATF ABL1 AIP AIRE ANKRD1 APBB1 APC APEX1 AR ARID1A ARID1B ARID3A ARNT ARX ASCL1 ASH1L ASXL1 ATF1 ATF2 ATF3 ATF4 ATF5 ATF6 ATF7 ATM ATOH1 ATRX BACH1 BACH2 BARD1 BARX2 BATF BCL11A BCL3 BCL6 BDP1 BHLHE41 BIN1 BMAL1 BMAL2 BPTF BRCA1 BRCA2 BRD7 BRIP1 BRPF1 BTAF1 BTF3 BTG2 CBFA2T3 CBFB CBX7 CBX8 CDC5L CDCA7L CDX1 CDX2 CEBPA CEBPB CEBPD CEBPE CEBPG CEBPZ CHD4 CHD8 CIITA CITED2 CLOCK CNBP CNOT7 CNOT8 COPS5 CRABP2 CREB1 CREB3 CREB3L1 CREB3L4 CREB5 CREBBP CREG1 CREM CRTC1 CRX CTBP1 CTCF CTCFL CTNNB1 CUX1 DACH1 DAXX DBP DDB1 DDIT3 DDX5 DEAF1 DEDD DEK DENND4A DLX3 DLX4 DLX5 DMAP1 DNMT1 DNMT3A DRAP1 E2F1 E2F2 E2F3 E2F4 E2F5 E2F6 E2F7 E2F8 E4F1 EAF1 EAPP EBF1 EBF3 ECD EED EGF EGR1 EGR2 EGR3 EHF EHMT2 EIF2AK2 ELF1 ELF2 ELF3 ELF4 ELK1 ELK3 ELK4 ELL EN1 ENO1 EOMES EP300 EPAS1 ERCC2 ERG ESR1 ESR2 ESRRA ESRRB ESRRG ETS1 ETS2 ETV1 ETV3 ETV4 ETV5 ETV6 ETV7 EVX1 EWSR1 EZH2 FHL2 FIGLA FLI1 FOS FOSB FOSL1 FOSL2 FOXA1 FOXA2 FOXA3 FOXC1 FOXC2 FOXD3 FOXE1 FOXF1 FOXF2 FOXG1 FOXH1 FOXI1 FOXJ1 FOXK2 FOXL2 FOXM1 FOXN1 FOXN4 FOXO1 FOXO3 FOXO4 FOXP1 FOXP2 FOXP3 FOXQ1 FUBP1 FUBP3 GABPA GABPB1 GABPB2 GATA1 GATA2 GATA3 GATA4 GATA5 GATA6 GBX2 GCM1 GCM2 GFI1 GFI1B GLI1 GLI2 GLI3 GLIS3 GRHL1 GSC GTF2A1 GTF2B GTF2F1 GTF2I GTF3A GZF1 HAND2 HAX1 HBP1 HCFC1 HDAC1 HDAC10 HDAC11 HDAC2 HDAC3 HDAC4 HDAC5 HDAC7 HDAC9 HDGF HES1 HES6 HEXIM1 HEY1 HEY2 HEYL HHEX HIC1 HIF1A HIF3A HINFP HIPK2 HIRA HIVEP2 HLF HLTF HLX HMG20B HMGA1 HMGA2 HMGB2 HNF1A HNF1B HNF4A HNF4G HNRNPD HNRNPR HOPX HOXA1 HOXA10 HOXA11 HOXA4 HOXA5 HOXA7 HOXB1 HOXB13 HOXB4 HOXB7 HOXC10 HOXC11 HOXC13 HOXC6 HOXC8 HOXC9 HOXD1 HOXD13 HOXD3 HOXD9 HR HSF1 HSF2 HSF4 ID1 ID2 ID3 ID4 IFI16 IKBKB IKZF1 ILF2 ILF3 ING1 ING2 ING4 IRF1 IRF2 IRF3 IRF4 IRF5 IRF6 IRF7 IRF8 IRF9 ISL1 JARID2 JDP2 JUN JUNB JUND KAT2B KAT5 KAT6A KCNIP3 KDM2A KDM4B KDM4C KHDRBS1 KHSRP KLF1 KLF10 KLF11 KLF12 KLF13 KLF14 KLF15 KLF16 KLF2 KLF3 KLF4 KLF6 KLF7 KLF8 KLF9 LCOR LDB1 LEF1 LHX2 LHX3 LHX4 LIMD1 LMO2 LMO3 LMO4 LMX1B LRRFIP1 LYL1 MAF MAFA MAFB MAFF MAFG MAFK MAL MAML1 MAX MAZ MBD1 MBD2 MCM2 MCM5 MDM2 MDM4 MECP2 MED1 MED15 MED23 MEF2A MEF2C MEF2D MEIS1 MEIS2 MEN1 MITF MLLT10 MLLT3 MLX MLXIPL MSC MSX1 MSX2 MTA1 MTA2 MTA3 MTF1 MXD1 MXD4 MXI1 MYB MYBBP1A MYBL1 MYBL2 MYC MYCN MYF6 MYOCD MYOD1 MYOG NAB1 NAB2 NCOA1 NCOA2 NCOA3 NCOA4 NCOA6 NCOR1 NCOR2 NELFB NELFCD NEUROD1 NEUROG3 NF1 NFAT5 NFATC1 NFATC2 NFATC3 NFE2 NFE2L1 NFE2L2 NFIA NFIB NFIC NFIL3 NFIX NFKB1 NFKBIA NFKBIB NFRKB NFYA NFYB NFYC NHLH2 NKX2-1 NKX2-3 NKX2-5 NKX3-1 NONO NOTCH3 NPAS2 NPAS3 NPM1 NR0B1 NR0B2 NR1D1 NR1H2 NR1H3 NR1H4 NR1I2 NR1I3 NR2C2 NR2E3 NR2F1 NR2F2 NR2F6 NR3C1 NR3C2 NR4A1 NR4A2 NR4A3 NR5A1 NR5A2 NRF1 NRIP1 NRL OLIG2 ONECUT1 ONECUT2 OTX1 OTX2 PARP1 PAWR PAX1 PAX2 PAX3 PAX4 PAX5 PAX6 PAX8 PBX1 PBX2 PCBD1 PCGF2 PDCD11 PDX1 PER1 PER2 PGR PHB2 PHF10 PHF8 PHOX2A PHOX2B PIAS1 PIAS2 PIAS3 PIAS4 PIR PITX1 PITX2 PITX3 PKNOX1 PLAG1 PLAGL1 PLAGL2 PML POLR1A POLR1H POU1F1 POU2AF1 POU2F1 POU2F2 POU2F3 POU3F1 POU3F2 POU3F4 POU4F1 POU4F2 POU5F1 PPARA PPARD PPARG PPARGC1A PRDM1 PRDM14 PRDM2 PREB PROX1 PTF1A PTTG1 PURA RAD51 RARA RARB RARG RB1 RB1CC1 RBBP7 RBL1 RBL2 RBPJ REL RELA RELB REST RFX1 RFX2 RFX3 RFX5 RFXANK RFXAP RNF14 RORA RORC RREB1 RUNX1 RUNX1T1 RUNX2 RUNX3 RUVBL1 RXRA SALL3 SALL4 SATB1 SATB2 SCAND1 SCD5 SEC14L2 SERTAD1 SETBP1 SF1 SFPQ SHOX SHOX2 SIM2 SIN3A SIRT1 SIRT2 SIRT3 SIX1 SKI SKIL SLA2 SLC2A4RG SMAD1 SMAD2 SMAD3 SMAD4 SMAD7 SMARCA1 SMARCA4 SMARCB1 SMG6 SMURF2 SNAI1 SNAI2 SND1 SNIP1 SNW1 SOX10 SOX11 SOX17 SOX4 SOX5 SOX6 SOX9 SP1 SP100 SP2 SP3 SP4 SP7 SPDEF SPEN SPI1 SREBF1 SREBF2 SRF SRSF1 SRY STAT1 STAT2 STAT3 STAT4 STAT5A STAT5B STAT6 SUGP1 SUPT3H SUZ12 TAF1 TAF4 TAF5 TBC1D22A TBL1X TBP TBPL1 TBR1 TBX2 TBX20 TBX21 TBX3 TBX5 TCF12 TCF19 TCF3 TCF4 TCF7 TCF7L2 TCFL5 TEAD1 TEF TFAP2A TFAP2B TFAP2C TFAP4 TFCP2 TFCP2L1 TFDP1 TFDP3 TFEB TFPT TGIF1 THRA THRB TIAL1 TLE3 TLX1 TNFAIP3 TOB1 TOP2B TP53 TP53BP1 TP63 TP73 TRAF6 TRERF1 TRIB3 TRIM22 TRIM25 TRIM28 TRIP6 TRPS1 TRRAP TSC22D1 TSC22D3 TSG101 TTF2 TWIST2 UBP1 UBTF UHRF1 UPF1 UPF2 URI1 USF1 VDR VEZF1 VHL WDR5 WT1 WWP1 WWTR1 XBP1 XPC XRCC5 XRCC6 YBX1 YEATS4 YY1 ZBTB14 ZBTB16 ZBTB17 ZBTB2 ZBTB5 ZBTB7A ZEB1 ZEB2 ZFHX3 ZFP36 ZFP36L1 ZHX2 ZIC1 ZIC2 ZIC3 ZMYND11 ZNF143 ZNF148 ZNF160 ZNF175 ZNF202 ZNF217 ZNF224 ZNF239 ZNF24 ZNF267 ZNF300 ZNF335 ZNF350 ZNF382 ZNF410 ZNF423 ZNF444 ZNF76

Column: 13238_2022_915_MOESM11_ESM.xlsx-factors-Unnamed_1
Caption: Supplementary file11 (XLSX 544 kb)
Genes (1102): AAMP ABCA1 ABCB11 ACAA2 ACACA ACACB ACAD9 ACE2 ACOX2 ACSL4 ACSM3 ACTA2 ACTR1A ACVR1 ACVR1B ACVR2A ACVR2B ACVRL1 ADA2 ADAM15 ADAM17 ADAM8 ADAM9 ADCY7 ADD1 ADH1B ADH4 ADH6 ADIPOQ ADIPOR1 ADM2 ADPGK ADRA2B AGGF1 AGT AIM2 AKR1B10 AKT1 AKT2 AKT3 ALAD ALB ALDH3A2 ALDH7A1 ALDOB AMH AMHR2 AMOTL1 AMOTL2 ANAPC1 ANAPC10 ANAPC7 ANG ANGPT1 ANGPT2 ANGPTL4 ANPEP AP1G1 AP1S1 AP2S1 APC APCS APLP2 APOA1 APOA2 APOA4 APOB APOC2 APOD APOH APP AQP8 ARG1 ARHGAP35 ARHGEF2 ARHGEF6 ARMH3 ARRB1 ASGR1 ATF4 ATF7IP ATG101 ATG2B ATOX1 ATP6V1E1 ATP6V1G2 ATP7A AXL BAD BAX BCAP31 BCL2 BCL2L1 BDKRB2 BIRC3 BLK BMP10 BMP2 BMP4 BMP7 BMPER BMPR1A BMPR1B BMPR2 BPI BRAF BRPF3 BST2 BTG1 C1QB C1QC C1R C1S C3 C3AR1 C4BPA C4BPB C5 C5AR1 C6 C7 C8A C8B C8G C9 CALCRL CAMP CAPN5 CARD9 CASP12 CASP3 CASP4 CASP6 CASP7 CASP8 CAT CAV1 CBL CCBE1 CCL1 CCL11 CCL13 CCL14 CCL16 CCL17 CCL18 CCL19 CCL2 CCL20 CCL21 CCL22 CCL23 CCL24 CCL25 CCL26 CCL27 CCL28 CCL3 CCL5 CCL7 CCL8 CCN2 CCNA2 CCR1 CCR10 CCR2 CCR3 CCR4 CCR5 CCR6 CCR7 CCR8 CCR9 CCS CD14 CD163 CD180 CD19 CD209 CD244 CD34 CD36 CD3D CD3E CD3G CD4 CD40 CD40LG CD44 CD46 CD59 CD6 CD68 CD70 CD84 CD86 CD8A CDC42 CDH13 CDH2 CDH5 CDK4 CDKN1A CDKN2C CDON CEBPA CETP CFD CFH CFHR5 CFLAR CFTR CHI3L1 CHMP4B CHP1 CHP2 CHRNA7 CHUK CIB1 CIITA CKAP4 CLIC4 CLU CMA1 CNOT10 CNTFR COL10A1 COL14A1 COL16A1 COL18A1 COL1A1 COL1A2 COL3A1 COL4A1 COL4A2 COL5A1 COL5A3 COL6A3 COL6A5 COX4I2 COX6B1 COX7B COX7C CPA3 CPN1 CPT1A CR1 CR2 CREB1 CREB3 CREBBP CRIPTO CRK CRP CSF1 CSF1R CSF2 CSF2RB CSF3 CSF3R CSNK1A1 CSNK1D CSNK1E CSNK1G3 CSNK2A1 CSNK2B CSPG4 CTBP2 CTF1 CTNNB1 CTNND1 CTSB CTSD CTSH CTSL CTSW CUL1 CUL3 CX3CL1 CX3CR1 CXADR CXCL1 CXCL10 CXCL11 CXCL12 CXCL13 CXCL14 CXCL16 CXCL17 CXCL3 CXCL5 CXCL6 CXCL8 CXCL9 CXCR1 CXCR2 CXCR3 CXCR4 CXCR5 CXCR6 CYBB CYCS CYFIP1 CYP1A1 CYP1A2 CYP1B1 CYP27A1 CYP2C8 CYP2J2 CYP7A1 CYP8B1 DAPK1 DAXX DDIT3 DDR2 DERL1 DERL2 DIAPH1 DICER1 DLL1 DLL4 DOCK1 DOCK2 DUSP7 DUSP8 DYNLL1 E2F4 ECM1 EDA EDA2R EDAR EEF2K EGF EGFL7 EGFR EGR1 EHMT1 EIF2AK3 ELK3 ELN ELOVL6 EMCN ENPEP EOMES EP300 EP400 EPAS1 EPHA1 EPHA2 EPHB1 EPHB3 EPHB4 EPHX2 EPO EPOR ERBB2 ERC1 EREG ERN1 ERO1A ERP29 F10 F11 F11R F12 F13A1 F13B F2 F2R F3 F5 F7 F8 F9 FABP4 FABP5 FADD FAP FASLG FASN FBLN5 FBP1 FCAR FCER1A FCER1G FCRL2 FGA FGB FGD2 FGF18 FGF19 FGF2 FGF21 FGF9 FGFR1 FGFR2 FGG FGL2 FLI1 FLNB FLT1 FLT3 FLT3LG FLT4 FN1 FNIP2 FOXC2 FOXO4 FOXP3 FPR1 FRS2 FST FURIN FZD2 FZD5 GAB1 GAS1 GATA3 GATA4 GCNT1 GDF5 GHR GJA5 GLI1 GLI2 GLI3 GLP1R GNB4 GNG2 GNPTAB GOT2 GPC4 GPR65 GPX1 GPX2 GPX3 GRB10 GREM1 GSK3B GTF2I GZMA GZMB HADH HADHA HCFC1 HCK HDAC4 HDAC5 HDC HEG1 HGF HIF1A HIF3A HIKESHI HIPK1 HIPK2 HKDC1 HMGCS2 HMOX1 HOXA5 HOXA7 HOXB13 HPSE HRAS HSBP1 HSD11B1 HSD17B4 HSP90AA1 HSPB1 HSPG2 HTRA2 HVCN1 ICAM1 ICOS ID1 IFI27 IFI35 IFI6 IFNA10 IFNA13 IFNA14 IFNA6 IFNA8 IFNAR1 IFNAR2 IFNB1 IFNG IFNGR1 IFNGR2 IFNK IFNL1 IFNLR1 IFNW1 IGF1 IGF1R IHH IKBKB IL10 IL10RA IL11 IL12A IL12B IL12RB1 IL12RB2 IL13 IL13RA1 IL13RA2 IL15 IL15RA IL17A IL17B IL17RA IL17RB IL18 IL18R1 IL18RAP IL19 IL1A IL1B IL1R1 IL1R2 IL1RAP IL2 IL20 IL20RA IL20RB IL21 IL21R IL22 IL22RA1 IL22RA2 IL23A IL23R IL24 IL25 IL26 IL27 IL2RA IL2RB IL2RG IL3 IL33 IL4 IL4R IL5 IL5RA IL6 IL6R IL6ST IL7 IL7R IL9 IL9R ILK INHBA INHBB INHBE INPP5D INSR IQGAP1 IRAK3 IRF1 IRF3 IRF4 IRF8 IRS1 ISG15 ISG20 ISL1 ITCH ITGA1 ITGA2 ITGA3 ITGA4 ITGA5 ITGA6 ITGA9 ITGAM ITGB1 ITGB1BP1 ITGB2 ITGB8 ITPR2 JAG1 JAG2 JAK1 JAK2 JAM2 JAM3 JMJD4 JUN KANSL1 KAT6A KDM1A KDM2A KDM3B KDM5D KDR KIF3A KIT KITLG KLK3 KLKB1 KLRB1 KLRD1 KMT2D KNG1 KRAS KREMEN1 KRIT1 KRT1 LAG3 LAMA3 LAMA4 LAMC1 LAMTOR2 LAMTOR4 LATS1 LATS2 LDLRAP1 LEP LEPR LGALS3 LGMN LIF LIFR LIPA LIPC LIPG LOX LOXL1 LOXL2 LOXL4 LPAR5 LPCAT1 LPL LRG1 LRP1 LRP2 LRP6 LRRC32 LTA LTB LTBR LYN MAF MAML1 MAML2 MAML3 MAP1LC3A MAP2K1 MAP2K2 MAP3K1 MAP3K7 MAPK1 MAPK10 MAPK11 MAPK3 MAPK8 MAPK9 MAPKAPK3 MARCO MASP1 MASP2 MBL2 MCAM MECP2 MED1 MEF2A MEFV MEOX2 MET MFAP3 MKI67 MLXIPL MMP1 MMP10 MMP11 MMP12 MMP13 MMP14 MMP16 MMP2 MMP3 MMP7 MMP8 MMP9 MMRN1 MMRN2 MMUT MPL MS4A1 MS4A2 MS4A4A MT3 MTDH MTMR14 MTMR4 MTOR MUC5B MYD88 MYL2 MYLK NAA15 NCAM1 NCEH1 NCF1 NCF4 NCK2 NCKAP1L NCOA2 NCOR2 NCR1 NCSTN NDP NDUFA1 NDUFB5 NDUFB8 NDUFS3 NF1 NFAM1 NFAT5 NFATC2 NFKB1 NGFR NID1 NID2 NKG7 NLRC4 NLRP3 NODAL NOL7 NOS1 NOS2 NOS3 NOTCH1 NOTCH2 NOTCH3 NOTCH4 NOX5 NPC1 NPHP4 NPR1 NR1H2 NR1H3 NR1H4 NR3C1 NR4A1 NRCAM NRIP3 NRP1 NRP2 NRXN1 NRXN3 NTRK1 NUBP1 NUCLEOLIN NUMB OAS1 OASL OCLN OGT OSBPL5 OSM OSMR OVOL2 P2RY13 P3H3 P4HB PANX1 PARP1 PC PCCB PCK1 PDCD10 PDE3B PDGFA PDGFB PDGFC PDGFRA PDGFRB PDHA1 PECAM1 PELI1 PELI2 PF4 PF4V1 PGK1 PGM1 PHLPP1 PHYKPL PIDD1 PIK3C3 PIK3CA PIK3CB PIK3CD PIK3CG PIK3R1 PIK3R2 PIK3R4 PIK3R5 PIK3R6 PKHD1 PKNOX1 PLA2G10 PLA2G2A PLA2G2D PLA2G3 PLAT PLAU PLAUR PLCB2 PLCB3 PLCG1 PLCG2 PLEKHO2 PLG PLIN4 PLPP4 PLTP PLXDC1 PLXND1 PNOC PNPLA3 PNPLA6 POSTN PPARA PPARD PPARG PPARGC1A PPBP PPIA PPM1A PPP1R16B PRDX1 PRDX6 PREX1 PRF1 PRKAA1 PRKAB2 PRKACA PRKACB PRKAG1 PRKAG2 PRKCA PRKCB PRKCG PRKDC PRL PRLR PROC PROK2 PROS1 PSEN2 PSENEN PSMB1 PSMB7 PSMB8 PSMC3 PSMD13 PTAFR PTCH1 PTEN PTGER4 PTGIS PTGS2 PTK2 PTK2B PTPA PTPN1 PTPN11 PTPN12 PTPN6 PTPRB PTPRC PTPRM PYGM QKI RAB7B RAC2 RAC3 RAF1 RAMP1 RAMP2 RAP1B RAPGEF1 RAPGEF2 RASGRP4 RBPJ RBX1 RELA RELB RELN RELT RETN RGCC RGS7 RHO RNF111 RNF152 ROBO4 ROCK1 ROCK2 RORA RPS27A RPS6KA2 RPS6KB2 RRAS RTN4 RUNX1 S100A12 S100A4 S1PR1 SCAP SCD SCG2 SCIN SDC3 SEC24C SEC61B SEM1 SEMA3E SERPINA1 SERPINA5 SERPINC1 SERPIND1 SERPINE1 SERPINF1 SERPINF2 SERPING1 SERPINH1 SETD2 SFRP1 SFRP2 SH2B3 SH2D1A SHB SIGLEC5 SIL1 SIRT1 SKI SKP1 SKP2 SLC12A6 SLC25A10 SLC25A13 SLC2A2 SLC37A4 SLIT2 SMAD2 SMAD3 SMAD4 SMAD6 SMARCC2 SMURF1 SNAI1 SNAI2 SOD1 SORBS1 SOS1 SOX17 SP1 SP3 SPARC SPHK2 SPINK5 SPINT1 SPOP SPOPL SPP1 SRC SREBF1 SRF SRGN SRPK2 SRPX2 SSR2 SSR4 STAB1 STAB2 STAT1 STAT3 STAT5A STAT5B STK4 SUFU SULF1 SYK TBC1D4 TBL1XR1 TBX1 TBX21 TBX4 TBXA2R TCF7L1 TCF7L2 TCL1A TEK TF TFPI TFPI2 TFRC TGFB1 TGFB1I1 TGFB2 TGFB3 TGFBI TGFBR1 TGFBR2 THBD THBS1 THBS2 THBS3 THBS4 THY1 TIE1 TIMP1 TJP1 TLN1 TLR1 TLR2 TLR4 TLR6 TLR8 TM6SF2 TMEM100 TMPRSS2 TMPRSS6 TNF TNFRSF10A TNFRSF10B TNFRSF11A TNFRSF11B TNFRSF12A TNFRSF13B TNFRSF13C TNFRSF14 TNFRSF17 TNFRSF18 TNFRSF19 TNFRSF1A TNFRSF1B TNFRSF21 TNFRSF25 TNFRSF6B TNFRSF8 TNFRSF9 TNFSF10 TNFSF11 TNFSF12 TNFSF13B TNFSF14 TNFSF15 TNFSF18 TNFSF4 TNFSF8 TNFSF9 TNMD TNN TPO TPR TRADD TRAF2 TRAF6 TRAT1 TRIB3 TRRAP TXN2 UBA52 UBE2D2 UBE2N UQCRB UQCRH UTS2 VAMP8 VASH1 VAV1 VAV2 VAV3 VCAM1 VEGFA VEGFB VEGFC VEGFD VEZF1 VHL VIM VWF WAS WNT5A WWC1 XAF1 XBP1 XCL1 XCR1 XIAP YWHAB YWHAE YWHAG ZC3H12A ZFPM2 ZFYVE16

Column: 13238_2022_915_MOESM12_ESM.xlsx-Ligand-receptor_pairs-Unnamed_1
Caption: Supplementary file12 (XLSX 66 kb)
Genes (309): ADAM12 ADAM17 ADAM9 ADAMTS3 ADIPOQ ADM ADM2 AFDN AGRN AMH ANGPT1 ANGPT2 ANGPTL1 ANGPTL2 ANGPTL3 ANGPTL4 ANOS1 ANXA1 APOA1 APOA2 APOB APOD APOE AVP AZGP1 BCAN BDNF BGN BMP1 BMP5 BMP6 BMP7 BMP8A BMP8B C1QTNF5 C3 C4A C4B C5 CALM3 CAMP CCK CCL13 CCL19 CCL2 CCL21 CCN1 CCN2 CCN3 CD274 CD34 CD55 CD58 CD59 CFC1 CHAD CLEC2B CNTN2 CNTN3 COL11A1 COL14A1 COL16A1 COL18A1 COL1A1 COL1A2 COL2A1 COL3A1 COL4A1 COL4A2 COL4A3 COL4A4 COL4A6 COL5A1 COL5A2 COL6A1 COL6A2 COL6A3 COL8A1 COL8A2 COL9A1 COL9A2 COMP CP CRH CTF1 CXCL1 CXCL10 CXCL12 CXCL14 CXCL17 CXCL8 CXCL9 DCN DKK2 DLK1 DLL3 DLL4 DSC1 DSC2 DSC3 DSCAM EDA EFEMP2 EFNA1 EFNA2 EFNA3 EFNB1 EFNB3 F10 F13A1 F7 F8 FABP5 FADD FBLN1 FBLN2 FBN1 FGB FGF1 FGF10 FGF12 FGF13 FGF14 FGF16 FGF2 FGF22 FGF7 FGG FN1 FST FYN GAD1 GAL GAS6 GDF1 GDF6 GDNF GHRL GNB3 GPC3 GSTM2 GZMB HAS2 HDC HLA-A HLA-E HRAS HSPA8 HSPG2 ICAM1 ICAM4 IGF1 IGF2 IGFBP4 IL12B IL16 IL18 IL1A IL23A IL33 IL7 INHA INHBB ITGB3BP ITIH2 JAG1 JAG2 L1CAM LAMA1 LAMA2 LAMA3 LAMA4 LAMB1 LAMB2 LAMB3 LAMC1 LAMC2 LAMC3 LGALS9 LTB LTBP1 LTBP3 LTF LUM MADCAM1 MEGF10 MEPE MICB MMP2 NCAM1 NCAN NGF NID1 NID2 NLGN2 NLGN3 NPNT NPPA NPTX1 NPTX2 NPW NRG1 NRG2 NRG3 NRG4 NRTN NTF3 NTN1 NTN3 NTN4 NTNG2 NUCB2 NXPH2 NXPH3 OLFM2 PCSK1N PDGFA PDGFC PDGFD PDYN PENK PIGA PIGF PLA2G10 PLAT PLAU PNOC PODXL PODXL2 PRG4 PROC PROS1 PSEN1 PTGS2 PTH2 PTHLH PTN RGMB RIMS1 RIMS2 RPH3A RSPO2 RTN4 S100A1 S100A10 S100A4 SAA1 SCGB1A1 SCGB3A1 SCT SELPLG SEMA3C SEMA3D SEMA3F SEMA3G SEMA4A SEMA4C SEMA4D SEMA4F SEMA6D SEMA7A SERPINE1 SERPINE2 SERPING1 SFRP1 SHANK1 SHANK2 SHH SLIT1 SLPI SORBS1 SPON2 SPTBN2 SST TAC1 TF TFPI TGFB1 TGFB2 TGM2 TGS1 THBS1 THBS2 TIMP1 TIMP3 TLN1 TNC TNFSF10 TNFSF12 UCN3 ULBP1 ULBP3 VASP VCAM1 VCAN VCL VEGFA VEGFC VIM VTN VWF WNT1 WNT3 WNT6 WNT7A WNT7B WNT9B XCL1 XCL2

Column: 13238_2022_915_MOESM12_ESM.xlsx-Ligand-receptor_pairs-Unnamed_2
Caption: Supplementary file12 (XLSX 66 kb)
Genes (311): ABCA1 ACKR1 ACKR3 ACKR4 ACVR1 ACVR1B ACVRL1 ADCY8 ADCYAP1R1 ADGRB2 ADGRE2 ADGRE5 ADGRG1 ADGRL1 ADGRL2 ADGRV1 ADIPOR1 ADRA2A ADRB2 AGTR1 AGTR2 ALOX5 AMHR2 AR AVPR1A BEX3 BMPR1A BMPR1B C3AR1 C5AR1 CACNA1C CALCRL CAV1 CCBE1 CCKBR CCR7 CD151 CD2 CD36 CD40 CD44 CD46 CD47 CD48 CD80 CD93 CDH2 CDON CFTR CHRM3 CHRNA4 CNTNAP1 CNTNAP2 COL13A1 CRHR1 CXCR2 CXCR4 DCC DDR1 DDR2 DPP4 DRD4 DSG1 DSG2 DYSF EDA2R EDAR EDNRB ENG EPHA1 EPHA10 EPHA2 EPHA3 EPHA4 EPHA5 EPHA6 EPHA7 EPHB1 EPHB2 EPHB3 EPHB4 EPHB6 ERAP1 ERBB2 ERBB4 ESAM ESR1 EZR F11R F3 FCER1A FCGR2A FGFR1 FGFR2 FGFR3 FGFR4 FGFRL1 FLT1 FLT4 FZD10 FZD4 FZD6 FZD9 GABBR2 GALR3 GAS1 GFRA1 GFRA2 GPC1 GPC5 GPIHBP1 GPR171 GPR35 GRIN2A GRIN2B GRIN2C GRIN2D GRM4 GRM5 GRM7 HAVCR2 HJV HRH1 HRH2 HRH3 HRH4 IFITM1 IGF2R IL12RB1 IL12RB2 IL18RAP IL1R1 IL1RAP IL23R IL2RA IL2RG IL33R IL6ST IL7R INSR ITGA1 ITGA2 ITGA5 ITGA6 ITGA7 ITGA8 ITGA9 ITGAM ITGAV ITGAX ITGB1 ITGB3 ITGB4 ITGB5 ITGB6 ITGB7 KCNA3 KCND1 KCND2 KCNJ4 KCNQ1 KCNQ3 KCNQ5 KDR KIDINS220 KLRC2 KLRD1 KLRF1 KLRK1 KREMEN2 LDLR LEPR LGR4 LGR6 LIFR LINGO1 LMBR1L LRP1 LRP4 LRP5 LRP6 LRP8 LRRC4 LRRC4C LSR LYVE1 MARCO MDGA1 MET MFRP MLNR MS4A4A MSN MYLK NCSTN NECTIN1 NECTIN3 NOTCH3 NOTCH4 NPR1 NPR2 NPR3 NPTXR NRCAM NRP1 NRP2 NRXN1 NRXN2 NRXN3 NTRK2 NTRK3 OGFR OPRL1 P2RX7 PDE1A PDE1B PDE1C PDGFRA PDGFRB PECAM1 PGLYRP1 PHEX PIGR PLA2R1 PLSCR4 PLXNA1 PLXNB1 PLXNB2 PLXND1 PROCR PTCH1 PTGER3 PTPRA PTPRB PTPRF PTPRG PTPRZ1 RAMP3 RECK RET RIPK1 ROBO1 ROBO2 ROBO4 RPSA RTN4R RTN4RL1 RXRA RYK RYR1 RYR2 SCARA5 SCN10A SCN5A SCN8A SCUBE2 SDC1 SDC3 SDC4 SELE SELL SELP SLC17A7 SLC1A5 SLC40A1 SLC4A11 SMAD3 SMO SORCS2 SORCS3 SORL1 SSTR1 SSTR2 SSTR3 SSTR4 SSTR5 ST14 TACR2 TEK TFR2 TGFBR1 TGFBR2 TGFBR3 THBD THY1 TIE1 TLR1 TLR2 TLR6 TMED5 TMPRSS6 TNFRSF10A TNFRSF10B TNFRSF10C TNFRSF19 TNFRSF1A TNFRSF25 TRADD TRAF2 TRPC5 TRPV6 TSHR TYRO3 UNC5A UNC5B UNC5D VIPR1 VIPR2 VLDLR XCR1 ZNRF3

Column: 13238_2022_915_MOESM14_ESM.xlsx-Primers-Supplementary_Table_S13_Primers_for_RT-qPCR_in_this_study
Caption: Supplementary file14 (XLSX 9 kb)
Genes (6): LTB NFKB1 NRP1 STAT3 TNFRSF1A VEGFA

Column: 13238_2022_915_MOESM9_ESM.xlsx-ISGs-Supplementary_Table_S8_Changes_of_IFN-stimulated_genes_ISGs_among_multiple_organs_in_rhesus_macaque_post_SARS-CoV-2_infection
Caption: Supplementary file9 (XLSX 290 kb)
Genes (572): ABCC1 ABCD1 ABI1 ABTB2 ACOT9 ACSL1 ADAM17 ADAP2 ADAR ADCY7 ADM AFF1 AGPAT3 AGRN AIDA AIM2 AKAP7 AKNA ANKFY1 ANKIB1 ANTXR2 ANXA1 APPL1 ARHGAP12 ARHGAP15 ARHGAP17 ARHGAP25 ARHGAP27 ARHGEF3 ARL5A ARL5B ARL6IP6 ASCC3 ATF3 ATP10A ATP13A1 ATP13A2 ATP6V1D ATP6V1H ATXN7L1 AZI2 B2M B3GNT2 B4GALT5 BAG1 BARD1 BAZ1A BAZ2A BBX BET1 BLOC1S3 BLVRA BLZF1 BMPR2 BRCA2 BSCL2 BST2 C1GALT1 C1GALT1C1 C2CD2L C3AR1 CAMKK2 CAPN2 CAPZA2 CASP1 CASP3 CASP4 CASP7 CASP8 CAST CCDC6 CCL2 CCL3 CCL5 CCNJ CCNL1 CCNYL1 CCR1 CCRL2 CD163 CD164 CD274 CD2AP CD38 CD40 CD47 CD68 CD69 CD80 CD83 CD86 CDC25B CDC73 CFLAR CHIC1 CHMP5 CIRSR CISD2 CITED2 CKAP4 CLIC4 CMKLR1 CMPK2 CNP COASY COQ10B CPEB2 CRLF3 CSF1 CSRNP1 CSRNP2 CTSO CTSS CUL1 CUL4B CXCL10 CXCL16 CXCL9 CYBB CYLD CYTIP DAPP1 DAXX DCK DCLRE1C DCP1A DCP2 DDX3X DDX60 DECR1 DEK DENND1B DENND3 DENND5A DERL1 DHX58 DMXL1 DNAJA1 DNAJB4 DOCK5 DOCK7 DOCK8 DPP4 DRAM1 DTX3L DUSP5 ECE1 EFR3A EHD4 EIF2AK2 EIF4E3 ELF1 ELMO2 ENDOD1 EPSTI1 ERP44 ETV6 EXOC6 EXOSC9 EXTL3 FAABTP FAM111A FAM168A FBXO39 FBXO6 FBXO7 FCHSD2 FEM1C FGD2 FGL2 FLI1 FMR1 FNBP4 FNDC3A FOXN2 FPR3 FYTTD1 GADD45B GALNT10 GBP3 GBP6 GCA GCC2 GCH1 GCLC GCNT1 GIMAP8 GLRX GLUL GNA13 GNB4 GPBP1 GPD2 GPR141 GPR155 GPR171 GPR82 GRAMD1B GRK5 GSDMD GSTO1 GTF2B GTPBP1 GTPBP2 HBP1 HEG1 HELB HERPUD2 HIRA HIVEP2 HK2 HPSE HSH2D IFI35 IFI44 IFIT1 IFIT2 IFIT3 IKBKE IL15 IL15RA IL1RAP IL1RN IL4I1 INPP5D IQGAP2 IRF1 IRF2 IRF7 IRF9 ISG15 ISG20 ISOC1 ITGAL ITGB7 ITM2B ITPR1 ITPRIPL2 JAK2 KAT2B KBTBD2 KIF13B KIF23 KLF13 KLF6 KPNB1 KYNU LAP3 LARP1 LCP2 LGALS3BP LGALS8 LIMD1 LIPA LMNB1 LNPEP LPIN2 LRBA LRRCC1 LRSAM1 LUZP1 LY96 LYN LYST MAP3K8 MARCKS MAX MBD5 MBNL1 MCL1 MCOLN2 MED25 MEF2A MFN1 MGAT4A MIA3 MIER1 MIER3 MITD1 MLKL MLLT3 MORC3 MOV10 MPP1 MSL3 MTM1 MTMR1 MUC1 MVP MX1 MX2 MYCBP2 MYD88 MYOF N4BP1 N4BP2L1 NADK NAGK NAMPT NAPA NBN NCEH1 NCOA1 NCOA2 NCOA7 NEDD1 NFE2L3 NHLRC3 NINJ1 NLK NLRC5 NLRP3 NME7 NMI NOD1 NOD2 NOTCH2 NRIP1 NSUN3 NT5C2 NUB1 NUDCD1 NUP205 NXF1 OAS2 OAS3 OGFR OPTN OTUD4 P2RY13 P2RY14 PARP11 PARP12 PARP14 PARP8 PARP9 PATL1 PCGF5 PCMTD1 PDE4B PDK3 PFKFB3 PGAP1 PGAP2 PGD PHACTR2 PHACTR4 PHF11 PHYH PIGB PIK3AP1 PKN2 PLAC8 PLEKHA2 PLEKHO1 PLSCR1 PMAIP1 PML PNPT1 POLA2 PPM1K PRKCD PRKCE PRKD2 PRKX PSMA3 PSMA4 PSMB10 PSMB8 PSMB9 PSME1 PSME2 PTGER2 PTK2B PTPRA PYHIN1 QSER1 RAB12 RAB24 RAB3GAP1 RAB8B RABGAP1L RABGGTA RALB RANBP2 RASA3 RASGEF1B RASGRP3 RASSF3 RBBP6 RBCK1 RBM43 RELL1 RERE RFC3 RGS1 RHBDF2 RHOU RICTOR RIGI RIPK1 RIPK2 RNF114 RNF138 RNF144B RNF149 RNF19A RNF19B RNF213 RNF34 RPS6KC1 RRAGC RRBP1 RSAD2 RSBN1L RTF1 RTP4 RUSC1 SAMD9L SAMHD1 SAMSN1 SAP18 SASS6 SAT1 SAV1 SCAPER SCARB2 SELL SEMA4D SERPINB9 SETDB2 SETX SFT2D2 SGMS1 SGPP1 SH3BP2 SIAE SIDT2 SIGLEC1 SIPA1L2 SLAMF7 SLC15A4 SLC23A2 SLC25A22 SLC25A24 SLC25A28 SLC31A2 SLC41A2 SLC44A2 SLC7A7 SLC8A1 SLFN5 SMARCA5 SMCHD1 SMG7 SNX10 SNX2 SNX6 SOCS1 SOS1 SP100 SP110 SP140 SPATS2L SPHK1 SPTLC2 SRBD1 SRGAP2 SRGN ST3GAL5 STAMBPL1 STAP1 STARD3 STARD5 STAT1 STAT2 STAT3 STK24 STK3 STK4 STK40 STOM STX11 STX17 SUB1 SYNJ1 TAF1B TANK TAPBP TBK1 TDRD7 TGFB1 TIA1 TICAM1 TINF2 TIPARP TLE3 TLE4 TLK2 TLR3 TMBIM1 TMCC3 TMEM106A TMEM123 TMEM126B TMEM140 TMEM219 TMEM50A TMEM51 TMEM60 TMEM62 TMEM63A TMX1 TNF TNFSF10 TNFSF13B TNFSF8 TNK2 TOPORS TOR1AIP1 TOR1AIP2 TOR3A TRA2A TRAFD1 TRIM14 TRIM21 TRIM25 TRIM26 TRIM56 TRIP4 TRPC4AP TSPAN14 TTC39B TXNDC16 TXNIP UBA6 UBE2E1 UBE2L6 UBE2S UBE2Z UBP1 UBXN2A UNC93B1 USP15 USP25 USP28 USP33 USP42 USPL1 UTRN UVRAG VAV3 VCAN VCPIP1 VEZF1 VPS54 VRK2 WDFY1 WIPF1 WSB1 XAF1 XIAP XRN1 XRN2 YEATS2 YME1L1 ZBP1 ZC3HAV1 ZCCHC2 ZFP36 ZFYVE26 ZNFX1

Column: 13238_2022_915_MOESM5_ESM.xlsx-Tissues_marker_expression-Unnamed_2
Caption: Supplementary file5 (XLSX 20 kb)
Genes (54): ACP5 APOA2 APOH AQP2 C1QB CALB1 CCL18 CDH16 CHIA CLEC1B CLEC4G CLNK CRHBP DCX DEFB1 DMRT2 EPAS1 FABP4 FABP7 FCN2 FCN3 FGA FOXI1 FXYD4 GPM6A KCNE2 KCNJ1 KNG1 LAMP3 LIPF MARCO MCEMP1 MRC1 MSR1 NAPSA NEUROD6 OIT3 PDIA2 PDILT PGA4 PGC PPP1R17 SFTA2 SFTPA1 SFTPB SFTPC SFTPD SLC6A4 SMAD6 SPP1 TAGLN3 UMOD VIPR1 VWF
